Paper: PMC6359903
Gene lists read by software from the paper's tables and supplementary files (Rummagene). Names were converted to human gene symbols, whatever the organism studied; row order is not kept.

Column: peerj-07-6245-s016.xlsx-Arkusz1-Unnamed_3
Caption: and 15 KO terms in melanogenesis, endocytosis, TYR and calcium signaling KEGG pathways, respectively (**Table S7**)  Contigs identified in tyrosinase, endocytosis, calcium signaling and melanogenesis pathways  Click here for additional data file
Genes (63): GOT2, NEDD4, DBH, DAB2, AP2B1, VDAC2, CHMP2B, CLTB, IGF2R, RAB7A, PRKCA, SRC, GNAO1, SH3KBP1, TSG101, CAV3, CDC42, PRKCI, CHMP1A, PLCG1, ATP2A1, AP2M1, FLT1, KRAS, ARPC2, IGF1R, WASHC4, SPART, DVL1, HTR4, VPS4A, TAT, RHOA, TRAF6, GOT1, MIF, FZD4, MAP9, CTNNB1, GNAQ, VPS35, CAV1, HGD, RYR2, ATP2A2, RAB5C, TYR, RNF41, CHMP4A, ITPR1, RAB10, EP300, GSK3B, RAB11A, RAB8A, MYLK, PDCD6IP, ARPC5, STAM, MET, ARF1, IST1, CLTC
